Gene lists read by software from the paper's tables and supplementary files (Rummagene). Names were converted to human gene symbols, whatever the organism studied; row order is not kept.

Genes (5): CPB1 PNLIPRP2 CTRC PRSS2 CEL
Column: ijms-26-03916.nxml-Table_3-Item

Paper: PMC12027589
